Source: Rummagene, which extracts columns of genes from supplementary tables. Genes are given as human symbols even where the study used another organism, and not in the table's order.

Genes (5): TGFBI, OLFM2, ITGB1, DSG2, YWHAG
Column: 12987_2023_Article_440.nxml--Gene_symbol
Caption: Table **4**  Top five list of biomarker candidates correlating most strongly with gait speed change 1 year post-shuntingITGB1YWHAGOLFM2TGFBIDSG2

Genes (10): B3GAT2, APMAP, FABP3, EPB41L2, YWHAE, ANXA4, MIF, HSPA2, APOC2, TMSB4X
Column: 12987_2023_Article_440.nxml--Gene_Symbol
Caption: Table **4**  Top five list of biomarker candidates correlating most strongly with gait speed change 1 year post-shuntingITGB1YWHAGOLFM2TGFBIDSG2

Genes (9): ITGB1, B3GAT2, DSG2, MIF, FABP3, TGFBI, YWHAG, OLFM2, ANXA4
Column: 12987_2023_440_MOESM3_ESM.docx-0-Gene_Symbol
Caption: proteins remained significantly associated with shunt-responsiveness showing negligible changes in correlation coefficients (Additional file **3**)  Additional file 3: Table S1. Parameters of the Spearman rank-order correlation of (i) the abundance of the top four biomarker candidates with corresponding improvement on the iNPHGS one-year post-shunting (blue) and (ii) the abundance of the top five biomarkers with change in gait speed one year after surgery (green). iNPH patients with comorbid neurodegenerative condition prior shunting were excluded for the analyses. P-values were adjusted using Benjamini-Hochberg correction. Table S2. iNPH patients without comorbid neurodegenerative condition prior shunting were grouped into shunt-responsive (n=28) and unresponsive (n=27) according to their clinical improvement on the iNPHGS one year after shunt installation. To determine significant differences in protein abundance between shunt-responsive and shunt-unresponsive patients, an ANCOVA analysis was performed including age and sex as covariates. Further, the log2-transformed fold-change in abundance between both groups was calculated. P-values were adjusted using Benjamini-Hochberg correction. Table S3. Cross-correlation parameters of iNPHGS, MMSE, CERAD, and gait speed calculated with Spearman rank-order correlation across iNPH patients with and without comorbid neurodegenerative disease prior shunting (n=68)

Paper: PMC10243080
